Paper: PMC3293892
Source: Rummagene, which extracts columns of genes from supplementary tables. Genes are given as human symbols even where the study used another organism, and not in the table's order.

Column: pone.0032200.s003.doc-0-Gene_Name
Caption: The two lists of genes and the results of enrichment analysis are available in **Text S2**  Selected genes. (DOC)  Click here for additional data file
Genes (51): NFIB, AMD1, TBC1D9, CACNA1D, ERBB4, PDE4A, CYP2B6, CRIP1, PRRC2C, MYB, GSTM3, SCUBE2, PROM1, IL6ST, SON, ILF3, DACH1, KDM4B, MAPT, NAT1, ABAT, CPB1, GFRA1, EVL, IGF1R, ADCY9, GATA3, TJP3, ADM, NPEPPS, SOX11, MYO6, ADIRF, CERS6, FABP7, TMSB15A, IDUA, DNAJC12, MMP1, TFF1, DNALI1, MTUS1, S100A8, TFF3, IGFBP5, IQGAP1, SLC39A6, AGR2, BCL2, CA12, S100A9
